Gene lists read by software from the paper's tables and supplementary files (Rummagene). Names were converted to human gene symbols, whatever the organism studied; row order is not kept.

Genes (853): CDT1, FOXJ3, D2HGDH, CEP120, PTPRO, SAXO6, KIF24, TRAPPC9, TH, STK24, LOXL2, KCNJ6, CARMIL1, OR1J1, PTPRN2, SLC19A3, SBF2, EIPR1, ESR1, SLC24A3, TP63, ADGRL2, FLOT1, ATG9A, LYSMD4, MEI1, ANXA6, DISP2, PDE10A, TIMELESS, CLMN, LDLRAD4, NCEH1, PCDH1, H2AC12, QSER1, USP2, CORO1C, PER3, POR, BTAF1, MYO18B, AIG1, ARHGAP15, SLC17A5, LRSAM1, BAALC, HOOK1, SPPL2B, DGCR8, ZNF385D, ARHGAP27, GPSM3, TENM2, TOX2, NLGN1, LAMB2, MDGA1, FBXO32, ANKS1A, PECAM1, OPCML, C16orf95, ADARB2, LTN1, ERBB4, COL11A1, KIAA0586, GNA15, GFAP, LIPC, FOXP2, FSD2, KLHL29, SHANK2, CYP39A1, TNC, MARF1, TMEM170B, P3H2, ANKFY1, DNASE1L3, GRIN2B, LENG1, KRT28, HS3ST4, SDK1, CYLC2, APBB2, PKHD1, MUC22, MARCHF3, PDGFRL, MS4A3, IRF4, CREB5, ZC3H7B, CENPN, B4GALT5, ADGRA2, MACROD2, PHACTR1, ADGRL3, ASAH1, RUNX2, TEKT5, MYO10, RAPGEF6, MAP3K7CL, NIPSNAP1, GLIS1, RNASE13, CD86, MUC21, DDX60, INS-IGF2, THOC5, ARHGAP28, LY6G6F, PDIA4, GOLGA3, METTL15, PRSS41, PGLYRP4, ARHGAP42, ZNF598, ANXA4, FLNB, UNC13D, CLEC4D, CACNA1D, MRPL51, NDE1, NAGPA, PPM1H, PTPRG, KIRREL3, UST, ECE1, CHMP4A, DNAH2, DGKH, ASCC2, ERAP2, ZSCAN32, TSPAN18, STK39, RAD51B, NRIP1, PHLDB2, COL27A1, ERC1, MED13L, SVIL, CARD14, SECISBP2L, RPGRIP1L, PRKCZ, ALDH3A1, RGS10, CHST5, SV2C, NRXN3, SEMA3A, PKD1L1, SHLD1, PTGDR, PLPP4, TNS3, CYBRD1, ZNF155, CCDC167, ROBO2, ADAMTS14, NUS1, TSHR, RAPGEF1, CTNNA3, PLCD1, DOCK8, RAB31, CHFR, COL23A1, PRDM5, BACE2, LSS, TET2, NADK2, CDH13, BORCS5, CACNA2D1, ARHGEF26, PTPRT, AFAP1L2, GAN, PRDM13, DNMBP, NCKAP1, SLC39A10, ABAT, RGS6, SKI, PIEZO2, FAT3, OSBP, ITPR2, MEAK7, FHIT, RASAL1, PTPRD, OTOF, HERC2, LMNTD1, RNF169, DCPS, PPP1R3B, CEMIP2, GABRB3, DLGAP5, KIF18A, CSF2RB, GALNTL6, AGBL4, TENM4, NAGK, MTOR, ONECUT2, OR2B2, KHDRBS2, CLIC5, ARHGEF18, MTSS1, SAMD9, MEGF11, C2, THBS2, ANO10, CHAF1B, LTBP1, CIITA, GNAI3, LRRK2, ADAMTS6, ARL15, KANK1, PRR5-ARHGAP8, TMEM132C, ROBO1, TMTC3, C6orf136, ATF6B, PGLYRP3, GPC6, CLRN1, PLA2G3, STX3, COG7, BNC2, ADAMTS12, BOLA3, EXOC6B, ALDH3A2, TBC1D22A, GAB2, AKAP19, EML5, ABCC9, GLRA3, MAN1A1, OPRD1, TNS1, CES5A, ATP8B3, PIP5K1B, CHST3, ELMO1, NTM, MTMR7, EIF2AK1, PIEZO1, GRB10, TGM4, UIMC1, BTBD1, FAM241B, CDH8, CLPB, VPS37C, PLXDC2, DIAPH3, CYFIP1, MORC3, DNAH7, STK17B, MACROH2A2, C3orf70, TRIM6, DPP6, SRP19, MME, DHX58, TSHZ2, VAT1L, CACNA1C, PI4KA, COL15A1, NAALADL2, ASCL2, SH3TC1, MCM3AP, S100PBP, ZNF350, ABLIM1, HLF, COLEC12, USP16, PDZD2, HECW1, CHLSN, LRRC4C, EXOC6, DARS1, ATP1B3, STAB1, KCNMB3, P2RX7, POU6F2, ESRRB, NSRP1, MTG2, IFI35, UBASH3B, VEPH1, EDNRA, TCERG1L, FHOD3, ST3GAL1, ARAP1, PKNOX1, KCNIP4, ABCF1, TAS1R1, ZRANB3, HS6ST3, FREM2, CLGN, PCDH15, ZKSCAN3, ZNF544, MCTP2, EXOSC10, TRAF3IP2, PAX5, SKAP1, GNL1, TENM3, NCAPD2, SOS1, ZNF521, BEND3, ZP2, FGGY, TNXB, DOCK2, DMRT1, CYP11B1, ICA1, DNMT3L, TNKS, LRTM3, FBN1, PRKCA, GOLM1, PLB1, ZFP1, ASAP1, DNAH10, WNK2, MYD88, NMB, HACL1, TEAD3, SEMA4D, ZNF782, ACACB, PGLYRP2, TSNARE1, SPOCK1, LRP1B, MYOM3, SLC9A1, RGMA, DGLUCY, PRR5, LAMB1, CBR3, JAK1, ANTXR1, CTTNBP2NL, CIROZ, TNRC18, ERCC5, KIAA1217, FA2H, TMEM163, FCSK, CAMTA1, C10orf71, SLC4A1, IL22RA2, SERPINB6, ADAM12, SOCS2, ST14, RYK, ZBTB20, TEF, CD200, SOX5, KIAA1549L, SVEP1, OR12D3, DKK3, GSAP, SLFN5, NAV2, DEGS2, CYTH3, FNIP1, DSCAM, VAV3, SMARCA2, PRKAG2, BPIFB1, HMHB1, FETUB, CA6, IL23R, GTF2A1, ELAVL4, CIP2A, SLC8A1, LCT, PARVA, STARD3, RFLNA, ANXA11, CEP152, RUFY1, CGNL1, DAG1, ARHGEF33, FGF14, MTF1, CLU, C10orf90, ARHGAP19, ABCA1, DENND4C, RASGRP4, LCTL, SGCD, JPH1, SNX19, PPIP5K2, ADAMTS9, SORCS2, SSH1, DYDC2, CADM2, GNG12, FNDC3B, EXOC5, MIDEAS, PCSK5, AKAP13, IPO4, KIF5C, TBK1, PTGIS, MYLK, DESI1, USP47, SLC30A8, SEH1L, PDE1A, REEP5, FECH, GPRC5A, CSMD1, CHAT, SP110, ZFAT, MCM10, RHBDL3, PLA2G2E, GRID1, ZEB1, LOXHD1, MORN1, FRMD5, GUCY1B1, RFTN1, SLC26A7, MBP, RANBP3L, BICD1, ATP10B, ZMIZ1, PREP, CACNA1A, RIPK1, FOXP1, ASPH, CTNNA2, MPPED1, COL5A2, CRTAP, ABCB1, PDE5A, CCNT2, CHGA, TIPE1, TSBP1, SERINC2, DNER, CLYBL, CDKAL1, HGD, SLIT3, ANK3, NRXN1, RREB1, USP34, SLC45A2, RAB3GAP1, RFC3, ARID5B, EPHA4, LCE4A, MDGA2, XKR7, NT5C1A, SLIT1, TLR3, TNRC6A, SLC6A13, SLC39A11, GSTZ1, ZNF510, FGFR4, RANGAP1, ITGA10, UBXN4, SLC6A1, PDSS2, FPGT-TNNI3K, SYVN1, CACNG5, RRP7A, CCSER1, XIRP2, ACAN, CDHR2, AKAP6, BOD1L2, BIVM-ERCC5, ACTN1, GALNT9, AP3B1, ITPRID1, CPZ, KLK10, PAMR1, SERPINB2, BIVM, CLSTN2, WDPCP, CEP290, ABCG2, FAM81B, STAU2, ZNRF3, PPP1R18, SETBP1, SLC15A1, SORBS1, ST8SIA6, ZSCAN18, PHYKPL, CELSR3, CACNA2D3, SEMA5A, CD2BP2, EAF2, MEFV, APOA5, ASIC2, ZNF267, ASRGL1, NHSL1, CHST1, TAFA5, ALG6, R3HDM1, PRKAR2B, SI, NPNT, SHOC2, UGT2B15, GOLGB1, GJA5, NOTCH4, SAMD4A, TEX36, SHISA6, CACNA2D4, POLR1H, LY86, NUCB1, SLC4A5, EPHA6, GOLGA7B, CCDC28B, SYNJ1, PGAP6, OCA2, NRG3, WHAMM, UBE2E3, BTBD9, WWOX, TMEM231, EPX, COQ9, CSMD2, SGCZ, B3GAT2, OSMR, NPAT, SPATS2L, MMP16, ZNF184, INPP5J, TMC5, LEPR, MEGF8, SLCO2A1, IL6ST, NARS1, PLCB1, FARP1, LMTK2, TPK1, EGFR, CUL3, TAPBPL, TOB2, NF2, SKIC2, SYT6, PARD3B, NOC2L, ERC2, RBFOX3, MZT1, RNF31, DCC, EPHA5, PIGG, CLVS1, SUPT3H, CAMK1D, FYN, TAPT1, NUB1, SRR, ASTN2, SLN, GLI2, CLPX, ADCY9, RASGEF1C, FAXC, MAP4K5, MATN3, SLC5A4, KIAA0513, PBK, CLDN14, AGPAT3, AP1S3, IGFBP2, KCNIP1, TAFA1, ECT2L, CSDC2, KRT5, GLB1, LAMC3, PDE1C, LRBA, BACE1, MAPT, OR52R1, AMBN, DNAJB9, VPS37A, AP1M1, ZER1, PKD1L2, ENPP6, THSD7A, CTNND2, MAP3K19, MAN1C1, VPS13D, PNMA1, ADAMTS2, BTNL3, CUBN, SRGN, STPG2, TRAK1, NALF1, FANCA, CCBE1, SRBD1, RBMS3, MCPH1, TMEM108, NSUN7, STX1A, DAPK3, SULF1, SCRN3, PCSK6, CCDC170, THSD7B, WAPL, IFNAR2, ARHGAP10, MARCHF11, ERICH6, OGFR, ALOX5AP, DLK1, CPA5, FRZB, FSTL4, SEC14L5, KIF6, ANKS1B, PRMT8, SERPINB10, GPR62, GSG1L, ABCA9, SMCO4, THRB, CNOT2, PACSIN1, MGAT5, MTHFD1, PRMT2IP, PTGFRN, GMPR2, THAP5, DYNC2LI1, NDUFA8, MGST2, BAIAP2L1, FRMD4A, PATJ, LINGO2, RORA, RUNX1, BPGM, COL6A3, ILDR1, SNAP91, LRRC74A, GSTM3, PSEN1, ZNF804B, THSD4, EHBP1, PPP1R1C, ACOX2, ZNF777, LGALS3BP, GNAS, MAP2K5, NFE2L3, ZNF444, P3H3, CNTNAP2, NQO2, ALK, AGAP1, ZNF664, SKP2, HNRNPH1, PPARD, MASP2, SLC7A2, SORBS2, SACK1D, ACOT7, ATAT1, SRC, TFEB, LAMA2, TSPAN13, EPHB1, DSG2, OSBPL6, SLC16A4, EPHA3, CCR2, TMEM131L, KCTD2, ETFB, IL7, ARHGAP8, MAGI2, MYRF, HIVEP1, PRKCH, FGD4, MAGI1, KCNQ5, GRIN2A, MPP7, ANGPT1, ENAM, TTLL11, FAM3D, NUTM1, OPRPN, KCNQ1, LDB2, CYP2F1, ZG16, EPG5, UTS2, COL5A1, RBFOX1, ITIH5, ALDH5A1, EYS, DCLK2, PAK5
Column: srep32513-s2.xls-Supplementary_Table_S3-Supplementary_Table_S3_Genes_covered_by_top_1_Fst_SNPs_in_the_performed_pairwise_population_comparisons
Caption: Supplementary Tables S2-s3

Genes (1066): ITPR1, SLC30A9, MSANTD3-TMEFF1, NSUN2, USP2, SNTG2, CCNY, AJAP1, GRIA4, PCDH15, ADCY5, PTPRO, NAA16, GHRH, GSDMA, ROBO1, ADCY8, UPF2, DIO2, AFF3, CCNDBP1, KLHL29, FRAS1, LRRC3C, LIN28B, ZNF461, MTNR1A, CCDC7, PECAM1, CKAP2L, TMIGD2, CTSO, A4GNT, PDE10A, FAT3, TMPRSS11E, PHAF1, CCIN, LDB3, ZNF879, CSMD1, STK17B, SPATA16, GPM6A, SGCZ, AKAP6, EPHB1, ADA2, GFUS, ACTN1, KCNIP1, SPEG, TBC1D12, RBFOX1, FSTL5, SLCO4C1, CUL3, WNT5B, LAMA1, NR3C1, MRC2, SEH1L, CST9L, AMMECR1L, SLC8A1, BACE2, TRAF4, MTHFD1L, RAET1E, NDST4, TRPA1, PTPRD, SEMA3G, SAP130, CHGB, TCF7L1, TBC1D4, COL11A2, RNF175, TNRC6C, RGS12, DPYD, SLC7A14, PDE1C, ZNF732, LRBA, ATXN1, PPP1R10, SV2B, CCT3, PRIMA1, FGGY, ZFPM2, FMNL2, GALNTL6, KCNMB4, COX10, DYNC1I1, BAZ1A, PLCB4, ATAD3B, GJA5, FNBP4, MORC3, ADAMTS17, DIAPH3, IL17RC, XPR1, SPTY2D1, CAPS2, CD200, MGST2, NAGPA, ZBTB46, RORA, ETFBKMT, FGF12, LPP, RGSL1, ZNF609, BIN1, BMPER, TTC1, OLFML1, ST6GALNAC3, WAPL, ATP9B, DENND5B, NUF2, PLEKHA7, DTNA, KCNAB1, USP22, GGTA1, SLC7A8, LIPM, HMHB1, SLC22A4, ANKZF1, SOX6, ASCC2, RASGEF1C, OR5V1, HYDIN, TSPAN18, DOK6, CAMTA1, CENPN, NLE1, CDH4, HPSE, PKD1L2, EGFR, BPIFC, COL23A1, DPP9, MED24, GNA15, ADAMTS18, FBXO10, RBM19, THBS2, TTN, OCA2, PDLIM2, CD8B, PSEN1, SLC2A2, WIPF3, ZNF536, SNX10, FANCD2, SECISBP2L, SEMA4D, CEP55, ANKRD44, PTPRT, R3HDM1, QRFP, FABP12, APBA3, ECT2L, ST8SIA2, C19orf38, TEX2, CNTN3, RREB1, TANC1, PTPRA, C19orf12, CD247, ANKFN1, DOCK1, COQ9, ARSG, PLEKHA4, BAIAP2L1, ZBTB38, POFUT4, DUS4L, DENND4C, APBB2, KIF18A, IL5RA, PTPRM, CHST4, TEAD3, PGAP6, PPP1R12B, QTMAN, FASTKD2, CRTAP, DNASE1L3, TNR, LAMA2, UNC13D, FAM184B, HPSE2, NIPBL, STK10, MSI2, VSIR, GRPEL2, KSR1, CATSPERD, MECOM, GALNT17, EGFLAM, COMT, PLG, MTERF4, RELN, CSF3, CTNNA3, CTTNBP2NL, CNTNAP2, DNM2, HMCN1, EXOC6B, PPP2R2C, ZNF541, PDSS2, DOCK4, TBC1D7, CYP2C9, ARGFX, RIOX2, TAS1R1, WT1, SLC25A41, IRF4, ZFHX4, PDLIM7, PKD1L1, CHN2, MEAK7, PSME4, EEFSEC, PLCXD2, FLOT1, ERAP1, TCF4, TRHDE, SLC75A1, CARMIL1, OR14J1, FOXN1, CES5A, ACACB, MOV10, CYP2U1, CRNKL1, NLRC5, RAI1, PPP1R3A, NCAPD2, COL6A5, FRMD5, HS3ST2, FRZB, FBXO32, OR1J1, RIOK1, RP1L1, TRIM26, MARCHF8, SNTG1, ANKRD28, C2, BLTP2, CCBE1, DARS1, REEP5, P3H2, ADCY4, DDC, SYNRG, COL9A3, SLIT3, C1orf216, BCL9, CASKIN1, RGS10, GRID1, FAH, ANTXR1, VPS8, GPR158, DUSP29, UNC5C, GIMAP1-GIMAP5, AGL, PRKAG2, TMPRSS2, ADAMTS14, SPTBN5, COL4A1, MAML3, MME, PARVA, ARL15, TTYH2, NUP35, CTNND2, DTNB, PRKN, FLT4, NUDT5, GDPGP1, HS6ST3, DPYSL3, SLC12A8, SETBP1, FOXK1, KBTBD12, KCNMA1, PLA2R1, SLCO3A1, GULP1, EPHA5, DNAJC13, TBC1D5, ANKRD27, KHDRBS2, DMRT3, LSR, CHST5, WDSUB1, AKAP3, DLGAP1, DCC, ALDH3A1, POU6F2, NEFM, ZG16, OLFM1, KTN1, PRSS23, DRC8, NCAPG2, DAAM1, OTOL1, SGIP1, NRXN3, CDH13, MTMR9, RFX2, KSR2, MTHFD1, SLC9C1, IGF2, VPS13A, MIGA1, NIPAL2, CCAR2, TRIB3, PLXNA2, MYO16, LENG9, LRP1B, OPRD1, MOG, PLCB1, ESRRB, OR51M1, UQCR10, SPNS1, MSH4, ZNF329, OXR1, PLXND1, MOB3B, KLHL1, LIAT1, ACOX3, FOXO1, EHBP1, UNC79, IPO4, FAM114A1, ANK1, PIWIL3, SRBD1, UNC13C, XIRP2, DLGAP2, ANK3, RAP1GAP2, RBBP8, ABCA3, PLB1, ZNF230, DPEP3, OR7C1, C3, WNK2, ARFGAP3, PLEKHM3, MAML1, MCM3AP, UGT2A2, PRMT8, SVIL, VDAC3, STMN4, TACC2, SBNO2, ROBO2, LCLAT1, SLC39A10, CDH23, TEDC2, RAG2, SERPINI1, SLC34A3, HEATR1, ESR1, WDR33, OR4D5, LRRC20, FSIP2, DHX57, TNXB, ZNF563, DLC1, COL18A1, COL4A4, NTRK2, SULF1, RAVER1, ADGRL2, CENPF, OSTN, THSD4, RPS6KA2, LMBR1L, IL33, CRYAA, HLA-DPB1, ARHGAP22, SLC44A2, EIF2AK4, NSUN7, PHACTR2, CYP3A43, FNBP1, PIP5K1B, NAF1, NEURL4, AFG2A, RABGAP1L, DAGLB, DNER, ITGA2, HELLS, KANSL1, HLF, CDCP1, PPRC1, EPHA6, BCR, CDC37, MUC16, DNAH11, TMOD1, VWA2, ERC2, ICA1, C7, RNF44, KCNN3, GPRIN3, ZNF529, PHLDB2, WHRN, FAM78B, KIRREL3, HIBADH, COL4A2, GRK5, PDE4B, CYP39A1, WASF3, PHACTR1, PLPP4, ADIPOR1, SEC14L5, FAT4, IGSF10, OPRM1, HSPA8, PARP4, CPOX, SV2C, ZFAND4, HERC3, PNPLA8, SLC1A7, CENPE, TRNT1, HCN4, HPCAL4, GPR107, HS3ST1, ARHGAP8, ATP6V0D2, RAB31, LMTK1, KIAA1217, ZNF223, PARD6G, PINX1, OR7A10, CPPED1, TNFSF11, CD2AP, ANO2, SDK1, LIMS2, RBFOX3, CLMN, CYP4F8, IFIH1, PRR5-ARHGAP8, NTM, ARID5B, TRMT44, EHHADH, MUC5B, NEO1, SEMA5A, CFAP61, ZNF155, MCTP2, IGFN1, FMN1, ZFP69B, RAB3C, PACSIN1, ATG4D, METTL25, E2F3, COL15A1, HACL1, SHOC2, PFAS, PWWP2A, DOCK5, NIBAN2, LCE4A, CTC1, FAM163A, KCTD8, CACNA1A, TRAPPC9, UST, WWOX, ZMYND8, IL17RE, STAB2, FBXL17, PRDM16, TJP3, RYR1, ZNF350, CNOT2, SYT8, ASAP1, SMYD2, RGS5, SLFN5, STRN4, HDAC11, ACTRT2, CFAP221, SYNDIG1, HDAC4, CREB3L3, ODAD1, PYCR3, PRDM5, MTMR12, D2HGDH, CAPN14, RYR2, ANKS1A, CHAMP1, TPK1, SPATA18, ANGPTL5, GALNT7, SACK1A, GABBR2, THSD7A, UBE2F, CNMD, GOLM1, PLXDC2, IL17RD, MGAT5B, HSPA4L, XRRA1, ALB, CALCOCO2, FHIP1A, ELMO1, ZNF331, TENM4, ZBTB24, EFHB, DLG2, INSC, TMEM184B, GAL, COG7, TBC1D21, LGR6, KCTD1, HUS1B, NELFA, TMEM170B, DBT, ANKRD53, CDH19, CRYGA, PRKG1, SLC9A9, ZHX2, PTPRE, WDR86, PEMT, CMTM7, SETD5, STX2, CPAMD8, SLC26A1, METTL15, PCNX3, SH2D3A, GRIN2A, CPD, ADAMTS7, IYD, NCR2, PRTFDC1, PKNOX1, CELSR3, STAB1, CARS1, CFAP91, ALK, CDKAL1, STX1A, HNF1A, MYLK, ZNF607, PDE4A, FBXW10, DOCK8, KALRN, SYNE2, NALF1, TGFBR3, MRGBP, JAK1, GPNMB, PDE4D, CCDC13, ANKRA2, LYRM9, TMEM181, PLCL2, LYSMD4, AGBL4, APOBEC1, SPATA13, LDHA, DPF3, GRIK2, BAHCC1, ACP6, CPLANE1, SEMA5B, ZNF521, GMCL1, STIM2, GMPS, FITM2, CLVS1, GSG1L, PAICS, MSANTD3, MUC22, CRYGB, ENKD1, RTKN2, DMRT1, THAP5, GSDMC, SYT16, BEND3, METTL24, LCT, FABP6, CRBN, GORASP2, PCSK2, BNC2, MRPL41, RASSF3, TP53BP2, ADGRV1, GBP2, CHAF1A, PAIP2B, BTNL3, HEATR5A, SLC7A13, RBM38, SHISA6, NOB1, TRIOBP, GAB2, WDPCP, SLC12A3, SPPL2B, ZAN, SLFN11, VCAN, ZMIZ1, KAT6B, CRELD1, WDR27, DDX60, SP100, ZNF45, PALM2AKAP2, AMBRA1, USP6, POMT1, C12orf43, NCKAP1, COA7, GABRB3, PAX8, GALNT5, SPOCK1, CIROZ, PTPRG, DYSF, MEGF11, USP24, DCAF4, HORMAD2, TRAFD1, GPS2, KAT2B, ABCC1, CCR6, CRTAC1, MPDZ, SLC16A8, GNB1L, NRP2, TXK, TRIM5, BBX, CAPN2, OR8H3, PIK3C2G, FAXDC2, CPEB3, SH3GL1, CD1B, SEMA4B, HIP1, NCAM2, COL4A3, TMTC3, LRTM3, LIG1, TENM2, HUNK, ST14, SLC27A5, GATAD2B, MACROH2A2, SPSB1, LMF1, FHIT, SLC6A1, DLK1, SYCP2L, CCDC88C, KDM4B, FBXL20, ANKS1B, TMPRSS11D, CNOT7, DROSHA, AUH, KARS1, PHYKPL, PNMA1, JPH2, B4GALNT2, EXO1, ABCA5, ALLC, DENND3, TRPC6, GNAS, FKBP10, FGF14, SPATA6L, IL17F, EHMT1, ADAMTS15, FAT1, BTBD9, TMEM79, RAG1, CENPH, TTLL11, PID1, EEF1D, MASP2, APC, TYK2, ZFYVE1, GALNT2, TOLLIP, SMTNL2, DPH1, MDGA2, HDGFL2, MTMR3, ENKUR, MTDH, FOXP1, LRP6, GALNT14, CYTH1, ARHGEF4, GRM7, RAD51AP1, GABRB2, PRKD1, ZNF423, MAP2K1, AP1S3, NLRP14, ARVCF, SLC6A13, ZC3H3, SLC39A11, MIDEAS, POPDC3, IL17B, ABCG5, SAMD10, CA10, DNMBP, ATP6V0A2, BTBD16, GAB1, CHGA, OR51B5, FAM222B, PAMR1, SYNPO2, C4orf51, ACOXL, ARHGAP42, NR5A2, DNAH7, USP12, URB1, MAPK10, GRIN2B, OASL, CYTH3, IFT56, KNTC1, ADARB2, MEOX2, SH3PXD2A, AUTS2, CD59, STARD3, MAN1A1, COBLL1, COL6A3, ABCA13, SLC16A12, NELL1, CYP20A1, ZRANB3, MCPH1, CENPT, ADAMTS2, GJB6, IDUA, LRP2, UBXN4, SCAF11, CMC2, HGF, CACNB3, ZC3H15, DSCAM, SHD, PPID, SOX5, CLDN14, CALU, ST3GAL1, FBXL14, TMEM63C, PRICKLE1, RTTN, BBS9, TAX1BP1, FREM3, FAM81B, USH2A, MOCS2, TMEM132D, ATP6V1F, MAGI2, IRAK3, ALMS1, PIEZO2, FAM187B, SUPT6H, PIEZO1, ABI3, PKP2, TMPRSS15, SH3BP4, LRRC8A, IL17RA, TSPO2, DNMT3L, NPAS3, PIGG, GLT6D1, MLPH, TFAP2D, KCNIP4, SLX4IP, KLHL5, TXNIP, NAV2, RFTN1, GNA14, CRISPLD2, MYRIP, TRMT10B, CLIC5, SRP19, BRIP1, NRG2, CSMD2, RAB3GAP1, ADAMTSL1, AGAP1, RUNX1, VSIG10L, HDGFL1, MYH7B, RNF150, ITGA8, EXOC5, ITGAL, PATJ, ZNF716, CTNNA2, SH3RF3, RETREG2, ETS1, FOXR1, NOL6, CLCC1, MKI67, FRMD4A, SLIT2, RDH13, KIAA1755, PEPD, CD163L1, NR1I2, NARS2, SMCO4, DSCAML1, FAXC, RAD18, SGCD, HMGXB4, SDK2, BSN, CHRNA7, AK9, ICAM1, INS-IGF2, ADAMTSL4, SUPT3H, KIF6, SLCO2A1, CAPRIN2, DDX51, SKIC2, SLC39A8, DYNC2LI1, AVEN, SLC26A7, UGT2B11, ANGPT1, MTUS2, NUP188, AMN1, ZCCHC14, USP36, EXOC7, RFC3, TSNARE1, SLC22A3, NRG1, TBC1D10A, PRAG1, BACH2, GPATCH8, PRR16, MYT1L, NTN4, LTF, GBE1, PRSS41, CARM1, EXOC2, SH3D19, GABRG3, TAAR2, UGT2A1, OSBPL10, CCDC125
Column: srep32513-s2.xls-Supplementary_Table_S3-Unnamed_1
Caption: Supplementary Tables S2-s3

Genes (1175): ELN, CSMD1, USH2A, RALGPS1, NCAM2, MAGI1, MRPS18B, GRID1, DUSP11, STIL, LIPI, CTSC, RBM8A, FABP6, BCAS1, AIP, ETFB, ZNF346, IFITM10, SLC4A4, FIG4, HELQ, SYTL3, ARL6IP4, ERO1A, MARK3, TGM4, SOHLH2, RNF213, MOB2, CENPM, PTK6, NCK2, R3HDM1, PUM1, ADAMTS17, TMEM131, SND1, MTTP, UCN3, TRAF1, LY75-CD302, UNC5A, CNTNAP2, GBP6, TENM2, TMEM108, ZNF804B, PDE4D, GEMIN4, SLC2A4, POC5, SCN5A, ABCC4, NPY, GLRA3, OTOF, ERAP1, AGPAT3, LILRB4, CEP112, APOD, RNF144B, AKAP19, ABHD14A-ACY1, RUFY1, PLA2G4C, SLC24A3, KIRREL3, STIMATE, RANBP3L, SLC35F4, PARP3, FAR2, PLEKHH1, CLPX, XPO1, IL6ST, TLE2, NMI, BSPRY, PRG4, ADAM12, STK31, HEPACAM, TBC1D19, GOLGA3, SPRY4, ATCAY, IFT122, PRDM5, GLB1, PKIB, ADAMTS12, CEP120, PAK5, ARHGEF3, IRAK2, MUC2, CHCHD6, NRAP, CD109, MGAT4B, MAX, VCAN, FDXR, LRRIQ3, CHD6, FAT3, R3HDM4, ARHGAP10, MUC16, AOX1, IQCE, MTSS1, RHAG, STX11, ARHGEF28, PGM1, CTNNA3, HLA-DPA1, PDZRN4, KIF22, NDUFB3, MUCL3, ZNF837, NHSL1, MAGI2, SRGN, TGM6, CDH12, KIF26B, KLHDC8A, ADAMTS9, ASB3, SYNE1, SPEF2, INPP4B, ALDH8A1, CPA6, ZNF296, LPL, ZPBP2, CALN1, SEL1L3, MYBL2, IGSF6, GPATCH2L, SINHCAF, NRG1, DPP6, CCK, RPTOR, NOSTRIN, DNAJC6, OAS3, TTC1, NEB, GPR75-ASB3, FAM221A, NCR2, VWA7, ANO5, NR3C2, NADK2, RFT1, CALCRL, GALNT15, CD34, ARHGEF18, COL27A1, ITGB1, SNTG1, ST20-MTHFS, MTRR, CRBN, CAP2, CAMTA1, GABRB2, MBNL1, SOX9, CEP128, SYVN1, FAAP100, INPP5A, KLKB1, ZNF695, TRIM34, NCOA2, UBTD2, MICAL1, NOD2, LMNTD2, MKLN1, HDHD5, CENPC, LGR5, SBF2, SMPD2, UTP25, TBC1D9, NGEF, NOTCH4, MAML3, TMEM50A, ASIC2, MLIP, PSAPL1, RORA, LRGUK, IRAK3, CYP27C1, RPAP1, MTUS2, COCH, ST8SIA6, COA1, URGCP-MRPS24, TANK, WDPCP, IGFN1, SERINC5, SORCS2, IRF2, ZNF608, TBCD, ANTXR1, PDLIM3, RUBCN, RRP7A, SGSH, MLXIP, CRHR1, FMO3, ST8SIA5, SCARB1, USP16, SH3TC1, FER1L6, ESRRB, TCIRG1, BHLHE40, FAM131A, NRXN1, ITPR2, SALL4, USF2, ALOX5AP, LIMS2, OR6B2, ZC3HC1, ERGIC2, NUP205, LYZL6, STK24, GPC6, NDUFA6, PARVA, ZFR, KCNJ6, SMC2, LRP2, C7orf57, PES1, ACY1, TRNT1, PMS1, RCSD1, MIGA1, NPHS2, LIPA, EFHD2, SLMAP, ZEB2, AHNAK, SVEP1, SLC36A1, DDC, TRIM42, MACROD2, ALK, AOAH, CNTNAP1, SLC35A3, INPP5J, SELENOS, ZNF707, KIF1B, H6PD, MAN1A1, MGST2, PRAM1, PRR5-ARHGAP8, LRRC74A, SYNPO2, SRMS, SLC13A3, SAMD3, ST6GALNAC2, KRT82, TMEM181, CTNNA2, UBE2D4, DEPTOR, SRPRA, ARL15, TAP2, GOLM1, COX7B2, NCEH1, UBE3A, CHL1, NUDT4B, POC1B-GALNT4, NAGPA, ABI2, COL4A2, ONECUT2, SMOC2, NPBWR2, MMP21, MICA, DLGAP1, KCNMB3, C2, PTPRO, LTN1, RTP4, ZNF649, SORCS3, SSH2, CCSER1, IL33R, GALNTL6, CILP, ATXN10, TTC7B, STARD13, TNS1, SFXN3, P3H3, DOK3, TNFRSF10C, E2F2, HMGA2, KCNC2, SYF2, FHOD3, EDIL3, DDX10, FAM13C, PARD3, RFX3, CHAC2, PRKCQ, STK39, TMEM163, LSAMP, NLRP1, TCERG1L, PRKAR1B, HACE1, SDK2, RASSF6, FMO1, TMEM270, IQCH, STON2, ITIH4, CACUL1, JMJD1C, EEF1A1, SMTNL2, MYD88, TANC1, DNMT3L, SURF6, CRHBP, SLC26A9, DUSP22, CSRNP3, KIF14, SPATA13, TMEM132C, ROR1, SHTN1, SLC2A5, EDAR, MAPK1, LAMA1, ATP1A2, RAP1A, MMEL1, KCTD8, SPART, UMODL1, ABR, ERC1, HLX, PRKN, PPP1R1C, KCNB2, DOP1A, TTC7A, SPAG7, VRTN, LMTK1, KEL, KLHDC10, DPYD, FCHSD2, EDNRA, OR1N2, TIMP3, ABCA1, ESYT1, EPB41L4B, TET1, NPAS2, NTMT2, TBL3, CLEC12A, PAN2, IL23R, PRKDC, PACRG, DBF4, CTNS, KCND2, GSTK1, ADA2, TNFRSF19, HECW1, METTL9, TNS3, SLC39A8, MYRIP, TOPAZ1, APP, ALMS1, HNRNPH1, KCNK13, RHCE, NIBAN1, SRPK2, MSI2, CUX1, ITPRID1, SLC45A2, KCNQ5, P2RY13, EVC2, PROM2, CACNB2, PRRC2B, SLC37A1, ABCA10, ALDH3B2, ANO1, SSH1, CCT5, TAF4, XYLT1, TTC27, HHATL, DNAH2, EVPL, MAK, GPR108, PRDM10, ADAM23, PFKP, GRAMD2B, P2RX7, IDH3B, SGIP1, SAXO4, ACACA, TCF7L1, CDPF1, FBXO10, ADGRL3, HYDIN, CPA5, ASTN2, OPRD1, MAGOH, EPHA3, IRX1, ZNF217, DACH1, PRKCZ, CTTN, FBN2, ZNF30, IL12A, SLC24A4, MYH3, TAS2R40, AOPEP, IQGAP1, RASGRP2, ANKRD16, STAU2, MIA2, LIPE, FAF1, TRIM6-TRIM34, FLT4, SMYD1, STAM2, SLC30A9, OR6T1, IL31RA, ABCB9, NAV2, ANO2, AIG1, ZNF469, CEACAM1, LRRK2, DPF2, NBAS, BARD1, GIGYF2, TNC, POLR3GL, TSNARE1, CFAP96, CDH13, ROBO2, CC2D1B, NOS2, PRRX1, ATP13A1, ELAC2, URGCP, SLC7A2, PRMT2IP, GPSM3, EAF2, ATP11B, ENPP3, MYO18B, AK8, IL7, TIRAP, LPAR3, GABRG3, PDE6A, LILRB1, CYTH3, MACROH2A2, UBC, C12orf42, PCSK6, LETM1, GUCY1B1, ALDH5A1, IQCF1, ITPR1, DAB2IP, GRIP1, HNRNPM, FARP1, ZC2HC1A, ARHGAP44, EHBP1, SEMA4B, CGGBP1, RCAN2, CCR3, CPZ, CBR3, DYRK1A, STAT1, CYP20A1, UBE2D2, PPM1F, PXDNL, SNRNP48, ATP8A2, PPIL6, MYBPC3, MAP2K5, ALOX12, URB1, NKX2-8, MAD1L1, CHP2, TIMELESS, CENPP, KSR2, S100Z, DLG1, CCL24, KALRN, ZNF268, SERPINA4, PPP2R5C, E2F8, TENM4, WASHC5, DDX52, MME, ZNF483, CARD8, TBC1D10A, RAB3GAP1, ADGRD1, MROH9, MFAP3, TNN, KCNMB4, MELK, SLC38A6, AGBL4, TBXAS1, ACAD10, TSPAN9, ESR1, KCNQ1, TRAPPC9, KRTAP10-6, MRAP, DCPS, MYOM3, RNFT2, GNB3, KLHL5, LRRC38, MYO3B, EPHA2, SLCO3A1, NXN, COG3, ACOX1, TNRC18, MX2, IGSF10, MARCHF3, DAOA, ELMO1, PTH2R, COBL, PHLDB2, PLD5, ARHGAP8, CHFR, PIEZO2, ROBO1, OMA1, CCDC39, SPAG5, IP6K2, H1-1, PPL, MPZL3, USP34, MORN1, FRMD3, LRBA, TERT, DDR2, IL16, GCLC, HRG, PCDH1, COLEC12, AGBL3, KCNIP4, DHX35, ZBTB24, FGF12, ADGRE1, DCAF13, DNHD1, FBL, PBLD, CRTC1, MASP2, FOXP1, EPX, CACNG2, BTAF1, SYN3, IFIH1, OR13C5, DDX60L, MPO, ACOT12, PTPRT, LLGL2, KIAA0586, PRKG1, TTF1, KANSL1L, NUTM1, FASN, TAS2R7, TNNI1, PLXNA2, TUBA3C, SCFD2, PDE4B, VAV3, PPP1R10, SACK1H, RBMS3, RAB3C, PCNT, TMEM198, IGFL2, MET, TP63, NLRC5, CDK2, PGLYRP4, FBXO38, TBC1D16, MRM1, GABRB3, OGDH, SI, SNX18, PDE9A, ZNF106, FHIT, CDH26, MYH10, SYNE3, STIMATE-MUSTN1, PLCB1, SAMD12, CCDC169-SOHLH2, TUBE1, CNIH3, BCL9, WDR90, KRTAP10-8, CALCR, PTGIS, OCA2, TLR1, SCAF11, KCNE4, PDIA2, VPS53, ZNF669, ARSB, SORCS1, ANKS1B, SLC39A11, RPAP3, CEACAM8, DAB1, KIRREL1, SPRED2, PNPLA6, GNG12, PRKCE, ERC2, WNK2, NLRP5, HCN4, RRP12, CCDC6, TAS1R1, MGMT, GRK5, PDE11A, C1QTNF6, SMYD3, QTGAL, GTF2H4, MCOLN2, KLHL1, CD2BP2, SLC38A1, RBFOX1, KIFAP3, NUDT4, MYO1H, CBY3, DAPK3, ERICH1, TMEM67, TMEM266, PGM2, ENPP1, DNAH9, IL1RAP, KANK1, EXOSC10, MTMR12, FANCD2, NCKAP5, MROH2B, SIPA1L1, PODNL1, DIS3L2, CNTN5, SULT1C2, CAPN2, GALNT10, TEC, YTHDF3, KCNH8, LEPR, RRP8, COL26A1, NARS1, ANKFN1, FRRS1, B3GAT2, NDUFS4, MARF1, SNX20, NBEA, RNF220, ARHGAP22, GARIN6, USP31, SLC35D4, ARHGAP18, RYR3, ARNT2, COL14A1, NTM, ZNF169, S100PBP, IFIT1, COPS7B, LSP1, IL18RAP, TRIM65, ARK2C, RIPOR2, ARHGAP26, PPM1L, LRFN2, C1GALT1, DYNC1I1, GPR62, CACNA2D1, ZNF140, TOR2A, STAB1, SKIC3, TNFRSF11B, MYH4, PPP1R9A, RGS8, NOC3L, TC2N, SEMA4D, UBR2, POGLUT1, SLC25A21, KLHL29, APOH, ST18, PPP1R12B, PPP4R4, ADRA1A, KAZN, NAT1, CPLX2, PDZD2, RBM46, MYH11, IL12RB2, WWOX, CD46, SREK1IP1, PSMD11, EGFR, UIMC1, OR2D3, TCF7, HSD17B4, ITPR3, SLC22A15, CA10, SIX4, AGL, THEM4, ABCA13, SLC43A2, KIF26A, MED12L, NEDD4L, SLC22A8, MMP3, ACSL1, C4orf51, CTNND2, GDPD4, TENM3, FRY, USP47, SLC5A1, TMC5, PNPLA5, KCNJ16, SLC30A5, SLC2A10, MYO16, RHBG, PCCA, PRPF8, CTIF, SH3BGRL2, GCA, HDAC9, CSMD2, AGBL1, TIAM1, SLAMF6, MARCHF6, RBFOX3, TH, PLB1, MSH5, VPS13B, GBA3, TEK, HUNK, ZNF507, EHD3, LMTK2, ZNF778, BSG, RAD51B, ADARB2, TAFA1, BPIFB1, METTL24, ABCA4, CREBBP, CEP78, CABP4, CFAP221, TTN, TBC1D22A, DOCK9, NEBL, CAVIN3, OR10P1, ZNF202, DROSHA, CELSR3, ST6GALNAC3, PRDM16, XIRP1, BORCS5, BRINP3, FXYD3, LENG1, IGSF9B, RFC5, MCM4, CAMK1D, OR2M2, WIPF2, ASXL1, ATP6V1G3, SPTA1, RHBDL3, HLA-DPB1, MZT1, ITGA8, CYP2C9, MDGA1, FLACC1, TMEM132D, DNAH7, KRT79, ZBTB16, CACNA1D, PTGR1, NFATC1, SAP30BP, DOCK2, TMEM131L, KCNH7, KCNQ3, NEO1, MECOM, PI4KA, PRIMA1, SNX19, CCDC167, LY9, TAS2R39, SP140L, ADH7, ALDH3A1, CDKAL1, CD44, UBXN11, ZNF594, THOC5, DSP, ZBED5, MAPKAP1, DLC1, RBM47, OGDHL, VPS37C, TSPEAR, SSR1, LSS, TRIM5, ZNF787, DIP2C, SRBD1, AHCTF1, CALD1, POC1B, MNAT1, PNMA8A, SLC16A12, UBE2E3, PPM1H, IL17RC, ANXA4, WDR64, SLC25A32, CHD1L, JPH1, DGKI, FCER2, CCDC13, EBF2, LOXHD1, VTI1A, HIVEP3, PTPRN2, NEK7, STARD5, SNRPF, NAT2, TNS2, PRKCA, CDHR2, MCM10, TLR10, DCAF5, DNAJC15, PZP, SLC7A8, ICA1, CACNA1C, APOF, ZNF10, DPH3, OR52R1, DPP4, UBR5, VPS9D1, PARD3B, MAP3K13, ANKAR, LIN7C, ATG2B, CNOT2, CDH4, FSHR, WSCD2, RIMS4, PPARG, DISP1, FAM220A, MSRA, MGAT5, TAF4B, TNFRSF21, PASD1, ARHGAP31, KCNH5, NALF1, CCDC134, COL4A3, HK3, CCDC60, TP53BP2, ESRRG, TCF12, DNAH3, EPHA6, PAX2, RP9, CACNA2D3, COL28A1, AK9, ZFYVE16, CNBD2, MARCKSL1, MCM5, JAML, DPP9, ABCA6, TEX35, LIG1, UTP23, SLC60A2, PRUNE2, RFTN1, LAMC1, SCML4, FN3KRP, DLG5, GAL, N4BP2L1, PPFIA1, SNX29, OR5AC2, DNASE1, GAB4, ATP10A, JPH3, OPCML, PPP1R16B, ZNFX1, OSBPL10, ANXA10, ZNF836, DENND2B, CWC27, PDZD8, LARS2, XIRP2, KCNAB3, PRPSAP1, ZNF510, TNR, NSG1, TRAFD1, VPS13D, APOA5, ITLN2, HEATR1, GPATCH2, CPNE4, INF2, CCBE1, C16orf95, TMEM140, PREX2, HID1, SEMA5A, NDE1, PPP1R13B, ABCA8, ADH1C, SERPINB6, LY75, BACE2, REV3L, LRP1B, FIRRM, DDX59, AMBRA1, BMP7, BCLAF1, HOPX, MYBPC1, CHRNA9, RAPGEF1, CDC14B, CENPE, KIAA0513, LINGO2, NRP1
Column: srep32513-s2.xls-Supplementary_Table_S3-Unnamed_2
Caption: Supplementary Tables S2-s3

Paper: PMC5007512 (part 1 of 3)
